Paper: PMC11239675
Source: Rummagene, which extracts columns of genes from supplementary tables. Genes are given as human symbols even where the study used another organism, and not in the table's order.

Column: 41598_2024_66908_MOESM2_ESM.pdf-0-Symbol
Genes (32): AKT1, AKT2, ALB, APOA2, ATP1A1, BCHE, BCL2L1, BMP2, CFB, CHEK1, FGF1, FGF2, HCK, HPSE, HSP90AA1, IL2, ITGA2B, ITGAV, ITGB3, LGALS3, MAOB, MAPK10, PPIA, PTAFR, REN, ROCK1, STAT3, STS, TACR2, TTR, TYMS, VEGFA

Column: 41598_2024_66908_MOESM2_ESM.pdf-1-AKR1B1
Genes (43): ADH1B, ADK, ANG, ANXA5, AURKA, BAG1, C1R, CDK2, CES1, CHIT1, CTSD, DAPK1, DHFR, EGFR, EPHB4, ESR1, F2, GC, GSR, HSPA8, ISG20, KIF11, LCK, MAPK14, MAPK8, MIF, MMP3, MTAP, NOS3, NR1H2, PARP1, PDE4B, PDE4D, PGR, PIM1, PLA2G10, PNP, PPARG, PTPN1, SHBG, SOD2, SPARC, SRC

Column: 41598_2024_66908_MOESM2_ESM.pdf-2-Targets
Genes (8): AKT1, ALB, EGFR, ESR1, IGF1, SRC, STAT3, VEGFA
